Paper: PMC10718223
Source: Rummagene, which extracts columns of genes from supplementary tables. Genes are given as human symbols even where the study used another organism, and not in the table's order.

Column: tpa-108-045.nxml--AMR
Caption: We mapped the genes selectively expressed in TCMR in 70**3**  Top genes (sorted by P value) selectively increased in biopsies with TCMR, AMR, recent injury, and atrophy-fibrosisGene SymbolCPA3CXCL6MS4A2GABRPTPSAB1FCER1ACPCAPN8CCND2TMPRSS4ANXA1AGR3CXCL1FRZBIGKV1-27IGHIGKCIGKTFPI2
Genes (20): BTLA, SP140, SH2D1A, CXCR6, SIRPG, ICOS, LAG3, CTLA4, TIGIT, TOX2, ADAMDEC1, CD8A, PTPN7, JAKMIP1, ZBED2, CD8B, BATF, IFNG, SLA2, CXCL13

Column: tpa-108-045.nxml--Atrophy-fibrosis
Genes (19): CXCL9, KLRF1, ROBO4, GBP4, CXCL11, S1PR5, KLRD1, IDO1, CCL4, PRF1, WARS1, CX3CR1, PLA1A, LYPD5, SH2D1B, GNLY, CD160, FGFBP2, CXCL10

Column: tpa-108-045.nxml--Unnamed_5
Genes (20): OSMR, ITGB3, EGR1, VCAN, PTX3, RARRES1, TMEM252, OLFM4, FOS, SLPI, MEGF11, PTPRC, AKAP12, PI15, SERPINA3, EVI2A, NNMT, LTF, ADAMTS1, CTSS

Column: tpa-108-045.nxml--Unnamed_7
Genes (17): GABRP, CAPN8, FRZB, FCER1A, MS4A2, ANXA1, TPSAB1, TMPRSS4, IGH, CCND2, CXCL1, IGK, AGR3, CP, CXCL6, TFPI2, CPA3
